Paper: PMC11210256
Source: Rummagene, which extracts columns of genes from supplementary tables. Genes are given as human symbols even where the study used another organism, and not in the table's order.

Column: aging-16-205878-s004.xls-Supplementary_Table_4-Unnamed_5
Genes (7): BIRC6, C9orf72, MOB3B, SDHD, TTC27, UNC13A, YIPF4

Column: aging-16-205878-s005.xls-Supplementary_Table_5-Unnamed_5
Genes (9): C9orf72, CXCL1, CXCL6, GPX3, MEF2C, MOB3B, PF4, PF4V1, TNIP1
